Paper: PMC10879860
Gene lists read by software from the paper's tables and supplementary files (Rummagene). Names were converted to human gene symbols, whatever the organism studied; row order is not kept.

Column: thnov14p1464.nxml-Table_1-Epigenetic_targets
Genes (13): BRD9, HDAC6, BRD2, NSD3, WDR5, NSD2, EED, SIRT2, BRD4, EZH2, EGFR, HDAC8, USP7
